Paper: PMC6478432
Source: Rummagene, which extracts columns of genes from supplementary tables. Genes are given as human symbols even where the study used another organism, and not in the table's order.

Column: elife-43653-fig3-data1.xlsx-Sheet1-Source_Data_Figure_3_-_Cytokine_concentration_pg_mL_in_primary_and_residual_tumors
Caption: tumors as compared to primary tumors (Figure 3A; fold change >2, p < 0.1, **Figure 3—source data 1**)  Cytokine array expression data analysis from arrays Q1 and Q4
Genes (36): IL17A IGFBP6 IL5 IL10 CD70 IL6 CCL20 CCL5 IL3 CXCL16 AR IL9 EGF KITLG CD40 IL13 TNFRSF8 IL2 TNFRSF11B IGFBP3 VEGFD VEGFA IL4 IL1RN IL17F CALCA CXCL11 SPP1 SELP SELE IL12A CCL2 IGFBP5 TNFRSF18 TPO HGF

Column: elife-43653-fig6-data2.xlsx-Sheet2-Unnamed_1
Caption: 200 genes that were differentially expressed between primary and recurrent tumor macrophages (Figure 6A, **Figure 6—source data 2**)  Candidate list of differnetially expressed genes between primary and recurrent TAMs after filtering
Genes (152): IRGQ ENAH TEAD2 THRB KCNA6 PDGFRA BRICD5 CHIT1 CSN2 TTPA LGALSL SPINK5 GALNT15 ADAMTS3 DUOX1 TRIM55 PRKAA2 CSN1S1 FMO2 TRIM29 SPARCL1 CPM ENPP3 CCL5 LRRC17 MGLL CDKL5 ECHDC3 CYP2E1 KMO RGS18 KIF21A MIMS2 SERPINB11 GABRP CTHRC1 HOMER2 COL25A1 LGALS1 TSPAN32 FBXO44 VIPR1 SCNN1B CD300LD IL36R ADRB1 F3 POSTN COL5A1 TMEM154 IL12B GPC3 LGALS7 PCOLCE GRAP DCAF12L1 IRX1 CFD CA3 TRIM46 LALBA CLEC12A ADIPOQ HEY1 KHDRBS3 SLC12A2 FAM174B CECR2 S100B GBP5 ABHD14B CCL2 RNF122 XBP1 COMP DHRS9 ETNK1 CHRM3 ASPN NBEA COL24A1 SCRG1 SLC29A1 PLBD1 NYNRIN THEM5 DKK3 ME1 GRIK3 FGG WDR72 UBTD2 LRG1 LPIN1 IGFALS TESC CADM4 CHRM1 DNAJA4 PLEKHS1 BACE2 SEMA4B BHLHA15 RAB27B CXXC5 CLDN2 ITGB8 MFGE8 CLCA2 LIMCH1 SYN2 AVPR1A EPM2AIP1 B3GALT5 EPS15 STOX2 CDKN2A VLDLR LURAP1 RBP7 A2M POLA1 ESRRG CCR2 DERL3 UBXN2A THBS4 ADAMDEC1 CNPY3 KCNK5 CEACAM1 OLFM1 LMOD1 HTRA4 LPXN CD300E CLDN10 ADGRL2 FOXI1 CLIC6 PCDHB11 CD177 IRS1 KLHL38 MUC20 SIDT1 CFP ARHGAP32 ADGRG6 HLF CX3CL1 ADAMTS17
